Paper: PMC12546791
Source: Rummagene, which extracts columns of genes from supplementary tables. Genes are given as human symbols even where the study used another organism, and not in the table's order.

Column: main.nxml-Table_1-Gene_symbol
Genes (6): JUNB, KLF4, ACTB, SPHK1, WNT10A, EDN1

Column: main.nxml-Table_3-Differentially_expressed_genes; main.nxml-Table_4-Median_with_IQR
Genes (5): EDN1, SPHK1, WNT10A, KLF4, JUNB
